Paper: PMC10181938
Gene lists read by software from the paper's tables and supplementary files (Rummagene). Names were converted to human gene symbols, whatever the organism studied; row order is not kept.

Column: 41388_2023_2681_MOESM4_ESM.xlsx-SNV_InDel_Support-gene
Caption: compared to the primary tumor. Of the eleven tumoroid models generated, all showed bi-allelic SMARCB**1**  Sup. Table 1
Genes (38): ABCC9, ABL1, AFF3, ANK1, BRCA2, C2, C4BPA, CCND1, CD3E, CDKN2A, CNOT3, COL14A1, COL1A1, DMD, ERCC4, ERG, FANCA, FANCM, LCP1, LIG4, LYL1, MYO3B, NIPBL, NLRP2, PCM1, PER1, POLD3, PRKAA2, ROS1, SGCD, SMARCB1, STXBP2, TLR3, TNNT2, TSC1, TTN, WNK1, ZNF521
